Paper: PMC7595204
Gene lists read by software from the paper's tables and supplementary files (Rummagene). Names were converted to human gene symbols, whatever the organism studied; row order is not kept.

Column: 41598_2020_Article_75527.nxml--Group
Caption: Further, we focused on differentially expressed proteins. In all investigated groups, a total of **1**  List of unique differentially expressed proteins gathered in the response to stimulus class of GO slim biological processes with normalized abundance ratio (of each group versus control)FGF2GPD1PRDX2CFL1VEGFAPOETHBS4FGF2/VEGFPSAPGOT1IGH-1AEEF1A2BMP4PEBPHSPA8HSPD1CTSCHSP90B1FGF2/VEGF/BMP4GCC4ACPGNB2L1
Genes (20): APOE, BMP4, C4A, CFL1, CP, CTSC, EEF1A2, FGF2, GC, GOT1, GPD1, HSP90B1, HSPA8, HSPD1, PEBP1, PRDX2, PSAP, RACK1, THBS4, VEGFA
